Paper: PMC9066268
Source: Rummagene, which extracts columns of genes from supplementary tables. Genes are given as human symbols even where the study used another organism, and not in the table's order.

Column: fonc-12-880876.nxml--Drivers_of_Immunotherapy_Resistance
Caption: towards elucidating the signaling mechanisms of melanoma resistance to immunotherapies ( Figure 1 and **Table 1**)  Recently revealed drivers of immunotherapy resistance and their influencesCpG promoterEZH2HDAC6RASSF5 and ITGB2KDM5BSETDB1FTOTMBLAG3SK1STINGNLRP3PAI-1MicrobiomeVEGF
Genes (10): EZH2 FTO HDAC6 KDM5B LAG3 NLRP3 SERPINE1 SETDB1 STING1 VEGFA
